Source: Rummagene, which extracts columns of genes from supplementary tables. Genes are given as human symbols even where the study used another organism, and not in the table's order.

Genes (6): HDAC4, HDAC2, HDAC5, HDAC3, HDAC7, HDAC1
Column: viruses-05-01607.pdf-0-Enzyme

Paper: PMC3738950
